Source: Rummagene, which extracts columns of genes from supplementary tables. Genes are given as human symbols even where the study used another organism, and not in the table's order.

Genes (37): VEGFA, IL7, IL10RB, CD8A, IL20RA, CDCP1, CCL2, IL10RA, CCL19, TSLP, SLAMF1, TGFA, IL17C, TNFSF14, IL6, CCL11, AXIN1, CD244, IL17A, TNFRSF11B, GDNF, IL2, CXCL11, IL2RB, CXCL1, CCL7, CD6, OSM, LIFR, CCL13, CST5, TNFSF10, CXCL8, IL18, CXCL9, CCL4, KITLG
Column: 41398_2025_3264_MOESM2_ESM.docx-0-Protein_name

Genes (40): TNF, CXCL5, IFNG, TNFSF12, IL10, IL4, CCL3, CXCL6, TNFRSF9, IL13, SULT1A1, IL12B, NRTN, IL5, CX3CL1, TNFSF11, CCL25, CXCL10, LTA, CD5, CCL8, CD40, ADA, FGF19, MMP10, CCL20, CSF1, STAMBP, CD274, IL33, S100A12, DNER, ARTN, HGF, LIF, NTF3, CCL28, SIRT2, CCL23, NGF
Column: 41398_2025_3264_MOESM2_ESM.docx-0-Protein_name_1

Genes (64): CXCL1, AXIN1, SLAMF1, CSF1, CD40, CCL3, KITLG, CD244, OSM, CCL11, CCL8, ADA, IL17A, IL12B, IL10RA, SIRT2, CD274, VEGFA, TNFSF12, CCL25, S100A12, TNFSF11, CXCL6, IL18, NTF3, IL17C, CXCL9, CXCL11, DNER, IFNG, CD8A, CD6, GDNF, IL10, CXCL5, CDCP1, LIFR, CCL13, HGF, TNFRSF11B, CCL23, CCL2, CX3CL1, IL6, CST5, TNFSF14, TNF, STAMBP, LTA, CCL7, FGF19, CCL19, TGFA, TNFSF10, IL7, CCL20, CCL4, CCL28, IL10RB, TNFRSF9, CXCL10, MMP10, CXCL8, CD5
Column: 41398_2025_3264_MOESM3_ESM.docx-0-Unnamed_1

Paper: PMC11828904
